Paper: PMC5760339
Source: Rummagene, which extracts columns of genes from supplementary tables. Genes are given as human symbols even where the study used another organism, and not in the table's order.

Column: v1.xml-Table_1-Cytokine; v1.xml-Table_2-Cytokine
Genes (6): IL2, CXCL1, IL6, IL10, IL5, IL4
